Paper: PMC12580881 (part 2 of 6)
Source: Rummagene, which extracts columns of genes from supplementary tables. Genes are given as human symbols even where the study used another organism, and not in the table's order.

Column: CAS-116-3016-s003.xlsx-GSEA_hemato_stem_gmt-Unnamed_34
Genes (115): CYRIA EIF4G2 IGF1 CDC42EP2 CHCHD10 BBS4 COL6A3 CST7 CYTH2 RBBP6 CDK19 CTNNBL1 CDCA3 CCL4 EPS15L1 FANCG CELSR1 COA5 MLC1 DDIT4L RPL3 CFB BEND5 FAM169A UFL1 CD5 CASP12 CD14 CXCR3 CRAMP1 CLDND1 LYL1 RRM1 CLRN3 COMMD9 RCC1 CAPN7 CSF2RA CLCN7 CLPTM1 CMTR1 CD96 SMARCA1 CRYBG1 EXO5 WDTC1 ENC1 COL6A2 CNTN6 CPSF3 C2orf69 IFI16 JUNB ST13 DUSP6 CSRP2 CIAO1 EPSTI1 ADAM8 ARL3 DPH5 CCR5 DIDO1 HBB CRYL1 DUSP16 DEF8 ARPC4 CSK RGL2 CGGBP1 EIF2S1 WNT5A BTBD3 DDX18 CMAS DAP CTDSP1 KLF6 B4GALT6 ANKRD2 S100A6 CKS2 CNP CDKN1B CD83 CH25H COPZ1 CHRNA7 CYP7A1 CCN4 SKP1 CHD3 SLC9A7 FCGR1A CDK5R1 CUL5 CENPE HOXD1 SCAMP1 CD244 CDCP1 ARHGEF17 CDH6 COMMD8 SMAD4 CFAP20 MED1 CNBP CHPT1 DAP3 CD9 PSD CENPT C11orf24

Column: CAS-116-3016-s003.xlsx-GSEA_hemato_stem_gmt-Unnamed_35
Genes (111): CSF2RB CARD19 CCN3 LAMP3 CENPH COMMD4 CKAP2L CEP72 CDC25C DNAJB13 CIPC CPED1 CNTROB CRYBG1 DUSP6 CIT COQ8A STAT4 CENPB DNAAF6 ELOVL6 QTRT1 CD53 COXFA4L3 SOCS2 COA7 CERK SMARCE1 CEBPD SARAF CABLES1 ARNT CENPU RGS2 DAGLB S100A11 CORO1A CGRRF1 ARHGEF2 E2F8 ARRDC1 JKAMP COL6A2 BACE1 DGLUCY BLTP1 CSF3 CDK2AP1 CSNK1G1 NFIL3 FANCI CDK9 HDC CENPQ CTSS BKGD IL1B CYTH3 RPN1 CD244 DAXX CHID1 CXCR5 CNN3 CPA1 ANKRD46 CTSW DAPL1 CLEC6A SLC35D1 EVC FBXO9 CGNL1 DBI CLK2 ENPP3 CYSLTR1 LAT CHRNA3 COL8A1 COG4 CHCHD10 DZIP1 CD163 CCT5 CD86 CHST12 DEPDC1B ADCY7 MRPL35 COPS5 DIP2C CTNNBIP1 IGF1R CDCA8 BCKDHA CASTOR1 CHKB C3orf80 XRCC5 CYB5R1 FGFR1 SH2D3C EIF5B SETDB1 CORO2A CIART CMTM3 EYA3 VIM CYB561D1

Column: CAS-116-3016-s003.xlsx-GSEA_hemato_stem_gmt-Unnamed_36
Genes (115): CYBC1 PTPN3 MAPK13 CSDE1 COX7C DHX32 CCR9 SNX5 CPT2 CD8A DBNL SMIM7 EREG CEP128 CCDC80 BCKDHB KMT5B COL17A1 YJEFN3 CENPH CD86 CENPS C8orf88 EXD1 CEP55 TLX2 CUTC BMPR2 COX18 CLDN7 LCK MRPL44 C1QTNF4 SMC2 CDK1 COX15 ELOVL4 CD48 CXCR6 CREB3L2 IQGAP1 CHPF2 DDIT4 RPS18 CSF3R SERPINE2 CORO1A DCTN6 CPT1A CISH DNAJC21 CFAP299 F2RL1 CASTOR2 CHIC1 CLMP ADGRG1 CD1D DNAJB1 CNN2 COPS6 CUL2 SDF4 CLK2 YES1 CHD7 CELF2 ARRDC3 SMAD5 CYP4V2 CTSE KIFC1 FOXO3 DNAJC5 ANPEP CDK6 HSD11B1 C1GALT1 FGL2 DAPL1 CSNK2A2 FABP5 CHST12 DDAH1 CLCN1 EMC3 DKK1 ARHGEF5 BCR ELP2 DDX20 CYP11A1 CPNE9 CD14 SPINK2 CD200 CTSW CEP85 RABAC1 ELMO3 DCAF6 CNGA1 FANCL CEPT1 COX6C DCN COL5A1 DERL2 SCNM1 TGIF2 KHDRBS3 FAM3C CPXM2 CPNE1 YTHDF2

Column: CAS-116-3016-s003.xlsx-GSEA_hemato_stem_gmt-Unnamed_37
Genes (115): CPSF2 CREBL2 ADH5 COX6B2 ASAH1 CD276 CSNK1D ZFP36 CUL3 EOMES DKKL1 CD47 PTPRC DAPP1 DHX37 CALN1 CD14 CNDP1 BEX2 ISLR CNTN6 FGD5 DDOST CWC22 CRIP1 DDX3Y BNIP3 CEBPD SVOP CYP2C19 RPS27 ITGB2 CHST2 CENPS DLK2 EPOR KLF2 KLF1 COPZ1 CPA3 CR1L MRPS7 TRAF3IP2 FAM131A CYP8B1 CFHR4 CKAP4 CRX CLN3 DGUOK COG6 DDX52 DDC CDKN2C CD8B CNDP2 CUL7 DNMT3A SPTBN1 SLC25A39 CD99 C1QB NFATC1 CLDND1 CUEDC2 CGA CCL5 CTBS CLEC16A FAM171A1 CFAP68 BCL2 DGKA CD226 CSTPP1 YTHDF2 CXCL10 SORBS3 DALRD3 ARL10 DOCK10 CLCN2 FASTKD5 CSTF3 DIDO1 FANCM CELSR1 SMIM7 CLOCK FLNB MOB3B SLC19A1 CRCT1 SMC4 VAV2 DRAXIN APBB1IP CHPT1 KNTC1 GAN DNTT CAMP EPRS1 STX7 CNN3 DAP CEP20 CRK CFAP210 CFH ASAP1 TIAL1 CORO6 CLIC1 EML5

Column: CAS-116-3016-s003.xlsx-GSEA_hemato_stem_gmt-Unnamed_38
Genes (111): CFLAR CDC25C CPD SLC4A1 CXCL11 FAM221B CENPE DIAPH3 CILK1 CRELD2 CLTC CNP COX5A DNAAF5 CCDC28A SRSF3 C1S EPO RPS3 DDHD1 ERCC5 PTX3 DGKA CNPY4 LPIN1 DYNC1I2 CAMSAP2 CHODL CHD9 ARL3 DNAJC12 CTSV CNIH1 CYP4F3 CPNE3 DNAJC15 CYP51A1 CLCN4 COX7A2L TCEA3 FBLN1 CH25H CDC20 CD38 COL19A1 DCK SPAG9 DNAJA1 CTDP1 CSRP1 MTIF2 UBB CUX1 CES3 CPNE1 CHCHD3 CLPX CDKN3 EPC1 KCNAB2 FLT3 DNAJB4 CWC25 DBNDD2 KDM6A BPIFC CSF3R FBXO6 TCEAL9 CCL7 CRYBG1 KPNA1 EID3 CDK5R1 BPTF CD44 NFKB2 ASB1 CHST11 ADK CEP44 BCOR DUSP5 NFIL3 KLHL7 CLCC1 EPHX1 CUTC TFCP2L1 CLEC4A CYBA ATF7 CBX2 EXOC6 UBR5 CYRIB FANCI DHRS3 CRYBA1 CTSW CSMD3 DESI2 CD83 ARF3 DENND2A TACC3 COPG1 CSNK1E VCAM1 GATA1 ST6GALNAC4

Column: CAS-116-3016-s003.xlsx-GSEA_hemato_stem_gmt-Unnamed_39
Genes (115): CYTH3 DNAJC1 DNAJC7 CARHSP1 CXCR6 CYTH1 DNASE1L2 CTTN CXXC1 DKC1 DNAH2 DNAI4 TLR6 CRY1 ASCC2 TGFB2 COMMD4 ATF7IP2 CDKN2D BKGD CSNK1E COL15A1 C3 CHKA CD9 CTSE CST9L DFFB DYDC1 ESF1 CLEC1A EIF4E CCN5 CXCL10 EZR DAP3 CLGN DDIT3 CHD7 DALRD3 DOCK5 KLF7 ARL5B GATA2 RAB31 CDC45 CNN3 CD86 COPS2 EWSR1 TFDP1 DDX6 CYB5R5 CBX5 DCPS CIRBP TLCD4 SOWAHA ADORA2B BRWD1 EFCAB12 CRABP2 MYO7A CPA3 COX19 SRSF2 CRTAM DHX37 NFKBIA GEMIN6 TAGLN2 LRRFIP1 CETN3 COPE DENND6A DLG3 DAB2 CFB OLR1 COX6B1 CRYGS DPP7 LIG1 CLDN3 DBP CHSY1 CD83 EPHX1 VGLL4 BEX4 LAPTM4B TFPI FCER2 CRAT CDC26 CLDN5 STK38 VASP LAT2 FMOD CEP55 FGF9 CHID1 DNAJC12 XBP1 CCM2 FBXO7 FNBP1 EPOR ARHGEF28 FZD2 CSF3R COCH CRTAP CENPA

Column: CAS-116-3016-s003.xlsx-GSEA_hemato_stem_gmt-Unnamed_40
Genes (113): CLOCK CD93 DCAF12 NDUFA7 CSF3R BFAR LIFR D2HGDH FLCN LEPROT LILRB4 TPM4 DAZAP1 GJA9 CD248 CDH2 ELOC YBX1 DLX1 CRMP1 CSNK2B DNAI3 CEP83 TUBA1A CLDN15 CLDN16 CDC42EP3 GFI1 DMRTC2 DDX18 FOXA3 DPH5 COQ10A ASF1B TMEM38B DDX41 C3orf62 FAM53B EHHADH RGS2 ARID1A SPRYD7 CPEB3 CLPS CCDC171 TP53 F2R CLK4 DTX4 FCER2 ELOA DNTTIP1 DOCK4 EVL COPS7B CHAF1A COX8A ZBTB39 DESI2 CORO1A CARMIL3 CXCL11 DMAC2 CTSV PGBDF DDRGK1 THBS4 COBLL1 GADD45B CPNE6 CYBC1 CXXC5 CEBPD CORO1C P3H2 FGF11 CYSLTR2 CRYBG1 LMNB1 EEF1A2 CLEC2L CMTM6 CXCL6 NOTCH3 CTSZ ADPRM DNAJC7 CRB1 DOP1B CDC6 DACT1 CFAP20 TMEM141 DCAF13 CYP11A1 DGAT1 TOP2A SSRP1 FOXO1 CCNA2 DDIT3 CPD COL6A1 CREB3L2 DR1 FECH CXCR2 CFP EFNA3 ATG16L2 ARMC10 CEACAM8 C1orf54

Column: CAS-116-3016-s003.xlsx-GSEA_hemato_stem_gmt-Unnamed_41
Genes (112): EIF4A2 CDCA3 TMEM183A FASTKD5 DTYMK CREBRF EGR1 CRYBB2 S100A9 CTNND1 DPP4 DDX39B COTL1 CLIP4 DIPK2A DYNC2I2 VPS18 TSN CEP89 DDX56 CDK18 NECAP2 EMP1 TOPBP1 CLN3 ZFP30 CACYBP FCGR1A NRARP CCNE1 DGCR2 PHTF2 DACH2 DCTN1 LUC7L2 CSMD3 GDI2 CUX2 BFSP2 CPXM1 CTDNEP1 LPL DPY30 DDX51 FOXB2 EIF4B DNAJA4 CWC22 COX17 ARMCX2 GINS1 DAZAP2 FAM110C UBE2D3 C1orf21 ARIH2 ADSS2 FNDC3B DPY19L3 CSF1R CLDN9 LY86 FKBP14 FRMD4B YES1 DAP3 ATAD5 TUBB3 DCK CHD7 DNAJC24 FBH1 CYTIP GLRA2 CEBPD ECM1 CRYGS DEK CDK5R1 CRLF2 CDC20 LIMCH1 CYP1B1 COL5A1 ARLN CREB3L2 DOCK2 CLTCL1 CFAP298 DDX11 EXOSC10 CYB5A TAF1D CNN3 COX4I1 CST7 CTPS2 CMTM8 ATG4C MACF1 DNAJC5 CHEK1 TCF4 DBF4 DDIT4 DUSP1 CDH7 ENO2 CCDC74B DERA GAPDH CCDC6

Column: CAS-116-3016-s003.xlsx-GSEA_hemato_stem_gmt-Unnamed_42
Genes (113): FZD4 GLDC DMAP1 CAST DYRK1A ZBTB17 FBLIM1 GCNT2 ZNF304 CRIM1 CALD1 ATP10D CDCA5 DET1 EBAG9 COG3 EMCN C1orf54 MCM3AP F11R CUEDC1 DAB2 EYA2 GNB1 CSF2 COX5A CCNB1IP1 GP6 DDX60 CSF2RB CES3 EEF1B2 CSNK1D ARMH3 GINS2 GATA2 DLX1 AGL CTNNA1 DDX46 SECTM1 CYB561D2 CNGA3 ZNF165 DUSP2 DBF4 BRI3BP DGKA EME2 GAS7 CSTA DHRS3 P2RY10 CNTN1 DLG1 ELOVL3 MAGEL2 FBXO38 CIP2A CTXN2 DNAJB1 DYNLRB1 CLEC3B CD177 CRIPT CYP11B2 CXCL3 CTSK CHID1 FBXL19 DOLK DDX50 TUBA1A COL6A1 DIPK2A CKB DALRD3 CTDNEP1 CRTC3 NMRK1 ELOVL5 COQ2 CDC25C CXCL10 TLK2 MAL CEP95 TCEA1 EZR CRACR2B CCNE2 FLT3 DPP8 CTXN3 CDKN1A DGCR6 DSE DIAPH2 COCH DDX24 PLAU DBNDD2 TTC3 YTHDF2 XPO1 DHRS1 CHI3L1 ATF6 LSM5 MBP DUSP7 ARL6IP4 CDKN1C

Column: CAS-116-3016-s003.xlsx-GSEA_hemato_stem_gmt-Unnamed_43
Genes (104): DOCK2 CMSS1 DNAJC3 DPH2 CTNNBIP1 CTDSPL CTSW DOK3 CANT1 ESR1 CDC42EP3 DMXL2 CD109 MED13L DIPK1B DTWD2 EGR1 PLEKHH3 DARS2 DENR MARK2 MEA1 CXCR5 GATA3 MAFF CCPG1 DFFB DEGS1 CDKN2B CXCL6 FAM78A ELP3 AGPAT1 CD82 COL18A1 CORO2B DNTTIP2 H4C9 ATP6V0B HAUS6 CCDC142 ARPP19 DALRD3 F2R VSX2 GLMP COMMD6 GPATCH1 GNL1 CHEK1 DBNDD2 ENTPD6 CRK CLCN4 ZFAND5 SERPINF1 PTCRA EIF2B2 CPD CSF2RB CST7 CTLA4 DNAJA1 FBXO30 FETUB COQ4 DAXX ZYX BZW2 CXCL10 DCAF11 DPYSL2 VAMP5 EBI3 TLCD4 DIAPH2 EFHD2 DHX57 C1R CXCL3 EIF6 DAPP1 FMNL1 ECI1 CPSF6 DMAP1 CDCA8 CRYL1 GALNT15 DZIP1 CENPI FBXO8 CISD1 NOP10 ZNF500 CFAP20 EAPP MLLT11 CRYGS CTSC FLT3LG EMP1 GBP4 CYB5R1

Column: CAS-116-3016-s003.xlsx-GSEA_hemato_stem_gmt-Unnamed_44
Genes (104): MED1 MTF2 ART1 CLPB EHD1 GLIPR1 FOXK1 TUT7 FEZ1 CDR2 CTDP1 CTSE DNAAF10 CRIM1 MEF2A CABLES1 FCF1 EEF1D EHD4 MPEG1 CTNS ELANE HBS1L GET1 DNAH2 DNAJB6 MAL F5 ENTPD7 CASP2 C14orf93 CRCP EIF2S3 DAZ2 DUS1L CTSH SERPINI1 PRDM8 GPR4 CTSB PADI2 FKBP2 DIAPH3 HAND1 DDX60 CPT2 CPSF2 ECRG4 CIP2A CPN2 FURIN COQ10A DCAF11 CTSC EP400 CXCL9 GUCY1A1 CPE EBPL CXCR3 ETV3 CLEC4D RAG1 DNAJA3 EPS8L1 DICER1 CSF1R ATP6V1A DNAJC3 CITED2 DIAPH2 CYP1A1 ELOF1 HAX1 WNK1 DPYSL2 CDC45 DAG1 DUSP7 CDK1 MUC1 CNKSR3 CTNNA1 GP1BA CCNA2 VEZF1 CKAP5 CCR1 CYFIP1 DCBLD2 CDYL2 DAP3 DCST2 ELK4 GGT5 ECD CFLAR CTIF ENG DKK3 CD34 DR1 AGPS ATP6V0E1

Column: CAS-116-3016-s003.xlsx-GSEA_hemato_stem_gmt-Unnamed_45
Genes (105): SERTAD2 METTL3 EEF1B2 CASP8 COX8A EIF1 EXT1 CRIP1 NAA15 HDC DBI CWF19L1 DYSF ASAH2 H2AC18 FHL1 DCTN5 GP1BB CNBP CDC6 HEATR3 CSTF1 DNAJC5G CTSG EML5 EEFSEC PRMT2IP PDXDC1 CYP4A11 ESR1 ENTPD5 CSAD DLGAP4 CELA1 ELP2 EMD FGF3 DMAC1 CLEC10A CALML4 CRTAM DNAJC5 ERGIC1 CDK2AP1 MARCKS PSAT1 CTSA ELL AHCYL1 ATP7A E2F6 DDIT4 GPR137B EIF3C CTSW CKS1B CRPPA DUSP1 HMOX2 RAG2 GRIK5 ASCL1 FAIM DIO2 EIF4G2 CDCA7 GPAT3 CCR2 CREB3 DOK2 ZNF148 EMC3 FKBP9 FOXO1 DLG3 CYFIP2 ATP6V1C1 COA7 EEIG1 CEP170B CMAS NCAM1 DNAJC15 DUSP16 CNPY4 MXI1 CYRIA CYB5R4 DUSP2 MRPL58 DDX60L DEGS1 CYP11A1 EPHX1 CSN3 GPRIN3 DENND2D ZFAND5 CHD3 CCND3 DPH5 FOXQ1 DPY19L1 CTSH FZD10

Column: CAS-116-3016-s003.xlsx-GSEA_hemato_stem_gmt-Unnamed_46
Genes (104): CXCL2 DLX5 DUSP14 CHEK1 CYBB ASCL1 GPX3 MYB CCP110 ENOPH1 FKBP11 CRYBG1 DALRD3 ELOVL6 CRYBB2 RELB CSNK1A1 CKS2 ECE2 CYP4F3 EPCAM DPY19L3 EDF1 CD151 EGR2 DGKI EBAG9 GET4 ERCC6L DENND4B DNAJC2 CALR GZMA CFAP20DC CTSZ NET1 CLEC4A HNRNPH2 CENPV COL14A1 CYP17A1 CDCA8 HIRA DDHD1 ETV1 DCUN1D4 RGS1 CTNNA1 EMSY FLI1 ATP9B F2RL1 ZNF708 DRC8 DENND2B GP5 GLT6D1 DDT CTSB EIF3D COBLL1 AHR CXCL10 MECOM CDK2AP1 EIF3I ATF2 DNMBP MN1 COPRS FOXRED2 FAM170A SOD2 CSNK1G1 HSCB DPY30 DENND4C ATP8B4 DDX3Y EIF5A DNAJA3 ERP29 GYPB EIF4E CUBN DAZAP2 DTNB ERCC1 FOXP1 FSAF1 DDR1 H2BC10 NHSL2 DPM3 PRDX2 DPM1 CCDC88C DUSP12 CDKN2C CXCR4 NDN FAM78A EMC6 CYP2J2

Column: CAS-116-3016-s003.xlsx-GSEA_hemato_stem_gmt-Unnamed_47
Genes (101): CD14 EIF4E CWH43 HBZ METTL9 CDKN3 ETV3 HOXD4 DYDC2 DDX23 EIF3H ELOVL4 DPH6 CD180 CXCR6 CYFIP1 DYNC2H1 CTXN1 CHST1 NFATC1 ETV5 CES2 GFI1 ENKD1 ATP1A1 H2BC5 HCFC1 RNF217 CTSD CTU1 FLOT1 DHX58 DKKL1 NIN H2BC26 DHX35 COQ2 FBLN5 CCND1 GSDME ELAVL3 DICER1 GPATCH11 ASRGL1 ERCC8 DENND5B GAR1 FCHSD2 DAAM1 HSPA9 CTNND1 E4F1 RRAS2 DUSP6 DDX6 CTSK FKBP9 EIF1AY DHCR24 ATRN EBI3 DMP1 PRKCE DAB2 NNAT DBP EN1 FRAT1 COX17 DHH CSNK2B EIF2AK4 EDC3 CDK1 CDK4 GP9 ENG CLEC7A CLCN5 NCKAP1L EIF4ENIF1 AIFM1 CASK ERI3 DNPEP PEX39 ECHDC1 EZR FAM3C DDX49 CTTNBP2 CIRBP DDX47 SPINT2 ERGIC3 MSL1 ATXN1 DCAF6 ERF CTC1 HMGB1

Column: CAS-116-3016-s003.xlsx-GSEA_hemato_stem_gmt-Unnamed_48
Genes (100): GAB1 C8orf48 TANK HAL DIAPH2 FAS DOCK10 EN1 DUSP16 FZD7 JAK2 CDKN3 THY1 DTX3L ATP6V1B2 CDK6 CYP4V2 FAM50A SLC2A14 COL15A1 DDX54 EGR1 GPATCH4 CST6 ETV6 DDT DNAJB4 DNASE1L3 NFATC2 H2BC6 ECHS1 MLLT3 FAM110B CXCL13 AIMP1 DNAJA2 ERN2 CYLC1 CD226 NACA ETNK1 DMPK ETNPPL ECI1 GPR174 HILPDA ATF6B HP CENPA CASP1 F3 GATAD2A ATXN10 DYNLT2 DGKH FILIP1L CHST2 FANCE EEA1 ESD ELOC CMTM5 B2M CXCL10 NRP1 DAO HDAC6 PSMB6 PIP4K2C ELP3 CD38 CMC2 HHATL DNAAF9 ERLIN1 COX6A1 HMGXB4 DNA2 CX3CR1 DNAAF1 ECM1 FBRSL1 GYPA FAM110A CCNE2 GIT2 DCLRE1A DECR2 CTTN CXorf38 CYBRD1 EIF3F DHRS11 EPHX1 ELAC1 DNAJC5 DCDC2 ERH COQ7 CYP11B1

Column: CAS-116-3016-s003.xlsx-GSEA_hemato_stem_gmt-Unnamed_49
Genes (103): EP400 EPHX1 POLR2J HLA-B AIMP2 HPD FCF1 CCPG1 FES CYP3A5 DPY19L3 FAIM EGR1 FAM168B DESI2 CYP1A1 DNAAF9 NFE2 DNASE2B FBXL5 CRMP1 FAM50B DZANK1 PTPRF EXO5 HNRNPR DCDC2C CR1L GATM DCSTAMP PACSIN1 HERC5 EXT1 EMB ELP4 H2BC8 CXCR3 DAPK2 DGKA ATXN3 ATP6V1D DAPP1 ERRFI1 EFTUD2 GML NDN COL2A1 EIF5A2 EDNRB DNAJB8 ETV1 SOCS2 CPT1A DNM1 DNASE1L1 E2F4 CDC42EP3 ENTPD7 BBS10 CHAF1A C9orf85 GSTA3 CYP2E1 CHAC2 EEF1AKMT1 FNTB EIF4EBP1 KIT PCGF2 FARP1 CDC25A CXCL8 CIB2 DENND2C EEPD1 HLA-DRA DFFB DNM1L EIF1AY EXO1 TNFRSF18 GARS1 BAG2 CEBPD CEP170 GRAP2 EGR3 ESYT1 FAM114A1 DNM2 DIAPH2 FEM1A HJURP COTL1 EDARADD DIPK2A HSPA2 DCTN5 ERMARD CCDC102A CYB5R2 NCOR2 GATA4

Column: CAS-116-3016-s003.xlsx-GSEA_hemato_stem_gmt-Unnamed_50
Genes (102): ERP44 DEPDC1 HES1 ATP6V1E1 PAPSS2 GRIA3 CPVL DNAJB11 FBXO15 SPP1 EIF3E FJX1 CDC42EP3 DBNDD2 HSD17B2 DNAL1 CYSTM1 GAS2 GPR83 DCLK1 ETS1 FAM216B CYRIB AVEN DMAC2 FGF13 FAM107B FAM181B DSTYK FCMR EYA2 DAB2 BBS2 DDX31 GATA6 DHRS7B CDCA3 DNAAF10 ELF1 CCDC125 PSME1 NOTCH1 BAZ1A CXCR6 DCAF15 FOXK1 AK2 EML5 HLA-B FAM185A FCGR1A ECE1 IGSF23 CEBPE DRD4 EPHX1 DBI DOCK8 EMILIN1 EXOSC3 EIF2AK2 RPL26 CRISP2 EPCAM TOX DRG1 EEF1AKMT1 GCSAM CHEK1 DACT3 NF1 HSPA6 EZH2 EEFSEC CAND1 NFIB EMB CRACD EIF1AY FBXO3 FAM162A ETFA ELMO1 LIG4 CRIP1 CFH PCM1 CHIA DENND4B HLA-DRB1 HS2ST1 CCR2 DNER ELL2 DNAJB14 CLDN1 DSG2 EGR2 DTL DTNBP1 DAB2IP GSTM2

Column: CAS-116-3016-s003.xlsx-GSEA_hemato_stem_gmt-Unnamed_51
Genes (105): GART SARAF ENPP4 DALRD3 DYNLL2 NPR3 DEPTOR EXOSC9 CDK8 DPM3 GSTP1 DDX21 CHST10 PIM1 EIF3K GEMIN5 TRAF1 EPM2AIP1 E2F1 EFNA5 DYNC1I1 DTNBP1 HLA-DRB3 CD200 FLT4 CST7 FAM151B FAM149B1 PGLYRP1 EXOSC10 HYCC2 EFEMP1 DNAJB5 FLNB EZR ETFDH DNPH1 DOCK9 DAB2 CRISPLD2 FAM81B DENND4C IL16 FCGRT CENPA BLTP1 ATP6V1H DOCK2 DHX40 COL1A1 NLRP1 FARP1 PTTG1 DPH6 SQSTM1 CDC45 EMP1 DDX39A IGF1R MAD2L2 FCGR2B DPH5 AVPI1 CTNNBL1 EIF4E CRYBG1 DNAJC28 CHRDL1 ENTREP3 DAPK2 FBXW12 CCM2L CBFB PGF GPR88 EDN2 FBXW4 EIF5 GCH1 FOXO1 BCAP29 DGAT1 EML3 GCAT E2F5 FAM53C HSP90AA1 DENR EPHA2 ICOS FAM220A DEFB119 DSTN HSPBAP1 HLA-DMB SIRAL2 DCK HLA-DRB4 TRIB1 ENG DENND2D AKAP1 ENO2 CISD1 ELN

Column: CAS-116-3016-s003.xlsx-GSEA_hemato_stem_gmt-Unnamed_52
Genes (102): CDKN2D TRAT1 DYNLT4 CTNNBL1 BAZ1B DYRK3 E2F8 MDM2 BTN2A2 FAM174C EEF1AKMT1 DAPP1 GIGYF2 DIMT1 HMHB1 FBXO30 DNAJC21 ENDOD1 FGL2 FBXW11 CHST13 CCND2 AURKA FANCM EMC9 AKAP17A EIF2AK3 CISH HLF EPSTI1 FAT2 DEGS1 ENTPD6 CTNNB1 DGAT1 FURIN HLA-DRB4 FOXB2 PLD4 NUDT4 CCDC22 DPP8 GDF15 BCL2L15 IFIT1B STAP1 DAPK1 GRAMD1B ENSA ETHE1 RHOH FASLG DTX1 DSP FASN EIF3L SC5D EXTL3 DEFB126 FOLH1 DRAM1 EPS15 IDE VCL FBXL8 EOMES ENPP1 DLK1 CLCN2 DNAJA4 EDNRB FAAH IL18R1 NPIPB3 DPM3 EEIG1 COL1A2 CST7 EPHX1 EGR4 GFER DENND5A CTSL POU2F1 ICE2 GCLM FOS DLX3 EDEM3 FCF1 CENPM IL36A FOXP1 ELOVL6 CDC6 DSG2 RALY FCER1A IGFBP4 GTF2E2 DNAJB11 E4F1

Column: CAS-116-3016-s003.xlsx-GSEA_hemato_stem_gmt-Unnamed_53
Genes (101): ERGIC1 DUSP4 ELOVL4 FADS1 CUEDC1 FAAH COL3A1 ELOVL6 PTEN EMP3 DIS3L2 FAM216A CDCA4 EIF2AK3 FMO5 HLA-DRB5 C14orf93 CIBAR1 DYNLT2 FBXO33 EPS15L1 CD9 SCOC FH DCTN3 ENPP1 NUDT3 CSTA CLDN4 CD209 RAMP2 RIOK3 FABP5 G3BP1 DRAP1 DENND2B DNAAF3 BIRC5 CCDC8 DCPS FASTKD2 HOPX IDH3A AKAP8L CKS1B ETFDH EAF2 EPRS1 FBXO43 EFHD2 FXYD5 ELMO3 EBP FBXO6 DUSP15 CEP112 DHCR7 GTF2H3 FOS FRMD8 GDPD1 IGFBP5 ENSA FRY DNAJC5 EEF1AKMT3 EFNA4 MPL ID3 DHFR GGH FNDC3A AXIN1 DOCK5 EIF4B ELF2 ZAP70 CXCL1 DALRD3 INO80B PPP2R5A TRAF1 DNAJB6 DOCK10 IGFBP4 IFI30 DMTN EPC2 FHDC1 ESYT1 GCSH FRMD6 EPHX1 ETNK1 OGFOD3 BCL2 GRSF1 GPR108 IRX6 CDKN3 GRIA3

Column: CAS-116-3016-s003.xlsx-GSEA_hemato_stem_gmt-Unnamed_54
Genes (99): REEP6 IRF6 IL18RAP GSTO1 GPR33 SKP1 ETS1 RUNX1 DDX4 DHRS1 PTPN1 IPO5 DOC2A GTF2H4 IFNGR2 DNM2 DCLK1 HOXA5 CKS2 ECM1 EGR1 C18orf32 ELMOD3 HDAC4 EIF4G3 FLRT2 EML4 CHST15 ETFB COL4A6 EPS15L1 ELP3 DYRK4 EVL EPAS1 ERI2 BCL2L14 DNAJB4 FANCE GJB3 DOCK5 FTSJ3 EPM2AIP1 CTSB FLOT2 GABBR1 DDIT4 FKBP5 AKR1C3 DOK3 OSBPL3 AXIN2 GGNBP2 DNAJC22 GFER PPP3CA EIPR1 CD300LG FCMR FAM53C IYD FOXO3 FCER2 IL10RA GABRR2 CDK2 GATAD2B DTD1 ENPEP FAM20C ENG FUNDC2 FBXW11 FIBIN CDKAL1 ETV5 DYNLRB1 ELK3 OXT IL11 CCDC86 KCNN1 MYSM1 EPB41L2 FAF1 BLVRB DPCD GALK1 CDR2 FSIP1 GALNT12 FAAH TSC22D2 CXCL10 ECT2 CNN1 CUL3 FRAT2 EPN3

Column: CAS-116-3016-s003.xlsx-GSEA_hemato_stem_gmt-Unnamed_55
Genes (97): EPAS1 FNBP1L EZH1 FBXO21 ERBIN IFT80 ENSA IL11RA EPC2 C1RL DUT GLIPR1 GAPDHS CENPH F10 FOXJ2 TUBB2B PCIF1 CDV3 FOXC2 FUOM GHR FAM114A2 GLO1 EFNA4 NAF1 ENTREP3 CMC2 EXOC2 EVI2B GALNT4 ELMO2 ERC1 EDEM1 CNKSR3 P2RY14 FCGR3A GALNT9 ENPP1 CCT4 BMP2K CYB5A DSTN EEF1G DVL3 GPR83 ERCC3 FLNA DNAJC5B DDX28 AKT1 GCNT3 DLGAP5 EGR4 CD34 HMGCS1 FNDC3A IL3RA JPH2 CNTF SEC14L2 EPB41L4A CTSE EBNA1BP2 DOP1A COL6A2 PTPN13 CELA1 DENND10 PRKCB DYNC1H1 GABRR2 EXOC6 FABP5 CXCL2 KCNQ5 EHD1 TSLIG3C FH GBA1 ISG20 LAMB3 DHRS3 BEND4 EPHX1 FRAT1 B3GALNT1 CLC EGFL8 RHAG GADD45G HOXB2 FAAH GADD45A EAF2 FUCA2 IL13RA1

Column: CAS-116-3016-s003.xlsx-GSEA_hemato_stem_gmt-Unnamed_56
Genes (98): CENPK FCGR2A HSPBAP1 ERGIC1 COL5A1 CTSH CD48 CLEC5A DNA2 BSG PHYH EIF1AY KIFAP3 CXCL3 ENTPD7 EXO5 ITFG2 NAGS IGF1R GATA3 BFAR DPF3 GBE1 B3GAT3 GBP5 GDPD1 FABP4 EPB41L2 FERMT2 FAM8A1 PTPRC EHMT2 DGKA F2RL2 FIGNL1 GNB1 IL1A FOXRED1 IL4I1 COL24A1 DYNLL2 CEPT1 ENTPD5 LRRC58 GLO1 RNF149 ALAD SPI1 HOXB3 ECI1 GPR149 EVC ELF4 QTMAN DNAJC6 FBRSL1 ERRFI1 FAM20A KCNG1 PALLD EFNB2 IL16 EDEM3 CORO2A FAM107B GEMIN5 H2AC15 CES1 GCC2 FARSA G6PC1 FAF1 C5 FBXO45 FST EPO EFHD2 DRC4 GFM1 EPHX1 GINS1 DEAF1 EXOC6 GLIPR1 CD34 FRZB DIPK2A EFHC2 PURA FOSL2 ELL2 DAG1 EXOC3L1 CRMP1 HLA-G FOXB1 EMP1 EXOSC10

Column: CAS-116-3016-s003.xlsx-GSEA_hemato_stem_gmt-Unnamed_57
Genes (100): CENPM GATC ENTPD1 BTLA DPPA4 EPHA8 FAM217A PGGHG EZH1 ALAS1 DNAJC1 FLCN FLNB IL7R ICE2 ERMP1 ENTPD2 RBMX DPYSL4 EIF2A FAM81A GGT5 EGR3 GATAD2A CD69 FCGR1A BCL7B GRIPAP1 GNB1 FAM149B1 EML5 CREB3L2 MAGEB1 EHD4 GABARAP GRAP2 CXCL8 GATM CES1 PIP5K1B FABP5 CD93 FDFT1 EXOC3 ETS2 EEA1 EFNB2 FAM131B COL5A1 GALC EPGN HSPA13 ETV5 KCNH4 FAM110A GMNN CHP1 FBXL19 IGFBP4 GMPPA GLRX5 EPS15 ETNK1 FILIP1L IL4R EEF1AKMT1 DDB1 GIPC1 DPEP3 GATA3 IL1B GEM GNB4 GABBR1 BNIP5 SNRPB2 HCK EFHC2 DOCK1 HSP90B1 DGKK ITGA10 CTTN HACL1 EOMES REST GALNT11 ETV4 KNTC1 COCH FGD2 GPR176 CACNA1E CRABP1 NBEAL2 GAB1 CYFIP1 SAR1B STAT5A ECSIT

Column: CAS-116-3016-s003.xlsx-GSEA_hemato_stem_gmt-Unnamed_58
Genes (99): EPHX1 DPF3 CX3CR1 GTF3C2 EXOC6 ALDH18A1 PLXND1 FABP4 F2R THRB ERC1 CYP1B1 GNPTG GCNT1 DUSP6 GABPA EFEMP1 GASK1B FAM43A GBP1 EMILIN1 EIF3H HIVEP3 CENPU EVI2A FKBP6 GNL2 DOCK5 DIMT1 FDPS GBE1 CREB3L1 FAM110C GALNT1 GADD45A ETV6 EPHB2 FAM174A CTSE GEM BOD1 RRAGD COL18A1 HTR1F GFM2 ITGA2 GPR180 ESCO2 GPR39 GEMIN8 PLS3 FOSB DEGS1 HCRTR1 DUSP5 GPI SPG21 ETV5 GMEB2 DHFR ELAPOR1 INSR FGF20 CPA3 EDF1 FAM120A FOS CDCA7L CAMLG ID3 KCNH5 RELN CDA GSTK1 EIF2B2 F2 NF1 GEMIN6 GNB1 EVC MAP1S SHE CFD HSPH1 FCGR2B BID IL1R1 FYN FARP2 BTNL9 IGFLR1 EI24 LANCL2 ITGB3 ECI2 EVL FKBPL FAS GSN

Column: CAS-116-3016-s003.xlsx-GSEA_hemato_stem_gmt-Unnamed_59
Genes (102): EXT1 ITGB4 EGR1 GC FDX1 CXCL16 EEF2 ESM1 DNAJC15 GOLM1 FAM32A MAP3K12 GBP2 CENPV GUCA1B EP300 ELOVL1 INPP4B FBXL7 GLB1L DTL PNN FJX1 BPHL RTN1 GNA11 GADD45G GPATCH11 ENPP3 DLGAP5 EVX2 ELL2 FGL2 GPT2 IFNGR2 SLC39A8 FLT3LG ELL GLIPR2 DYDC2 IKBKE CARF GPX1 DAB2 HOOK1 FZD4 KISS1R IL1R2 HDAC1 HARS1 ESRRA RFLNB GRWD1 GPRC5A FBXL5 KCNJ16 FAM3C ELAVL4 FAM193A GAS2 HDAC5 GMIP GATA5 EPHX2 SRP9 FOXF2 FABP4 FERRY3 GUCD1 BLZF1 EYA1 HTRA1 CPSF3 DENND4C FAM120B FAF1 CDIN1 GBP4 LDHB TNXB EGFL6 COL6A2 FAM20B ETV6 FABP7 PALB2 PMAIP1 IRF7 FKBP15 CLDN4 CRIP2 CDK4 ALDH1A1 FRYL FARSA CYP4F22 GLRX5 CILK1 EIF3L GGA2 MIMS2 FHL2

Column: CAS-116-3016-s003.xlsx-GSEA_hemato_stem_gmt-Unnamed_60
Genes (99): ELOA GADD45A IL27RA ESRRA PRKCB FAM78A KRABD3 GDF15 DNASE1L1 IL23R C18orf32 EIF3F LHFPL2 FUT4 PRDX2 THUMPD1 FBXO28 HBS1L GFI1 CEP76 FAM107B EMP1 RGS10 JAG2 HDHD5 FAM81B GATAD2B ERN1 HDC IARS1 FEZ1 FAM76A FAAP20 FABP2 CASP1 F2RL2 FFAR4 EBF4 CSGALNACT1 CDK6 FABP6 CYBB GDAP2 FUT8 CST4 IRF8 ETS1 F3 INSIG1 GEMIN6 CLIC6 TPO ALDH4A1 DOCK5 CNN3 IFT80 FABP5 GLIPR2 EGR1 SATB1 CPT1A GNPDA1 GNG2 GNL2 MCM3AP GNL1 GUSB H2AX KCNN3 BRF2 PTPN11 FBXL15 ENO1 GBP5 EPHA4 DDX3Y GPR183 DUSP2 FH FGFR1 FCGR2A HDAC2 FOXP1 IFIT1 GJC1 BMI1 FCER1G FN3KRP CDK5R1 SLC4A1 GTF3A DCLK2 GPX7 IL2RA HSPA4L EPB41L2 GBP2 FLT3 DNAJC24

Column: CAS-116-3016-s003.xlsx-GSEA_hemato_stem_gmt-Unnamed_61
Genes (99): EPPK1 GGT1 FAM20C TOX4 GLG1 GABARAPL2 EMP1 GBP4 GATA3 DTD1 IPO11 BSN ISG20 DHTKD1 HDAC6 FXR1 EIF3I GTPBP8 TRAF3IP3 SACK1H DHRS9 H2AZ1 C19orf38 H2AC25 KIFBP CCDC144A GAPDH FCGR3A FNBP1 RGS14 DNMT3A PSEN2 HDAC7 EPHA5 CHAF1A RAD51 BMPR1A FHL3 CR1 ERP44 RAB14 JRKL IARS2 CTSH FOXO1 FABP5 FABP9 IL6ST FAM149A EFCAB7 E2F8 GTF2F1 MED10 FLOT2 SFRP2 GGT7 CEBPB GET3 IGF1R IL3RA GINS4 ALDH5A1 HTR2C FBXO33 GLCE SMIM1 FAH CENPM IL3 HERPUD1 CSTA HNRNPR FCGR1A DSTN GTF2B GOLGA5 GLUL FAM135A FANCG ERCC6L HNRNPH3 GLA FGD3 GGTA1 LTB FAM114A2 IFTAP LRPPRC CRACD CYP1B1 GSTK1 HJURP ETV6 FOXJ3 ESR1 GREM1 FGL2 ENPP1 FAM89B

Column: CAS-116-3016-s003.xlsx-GSEA_hemato_stem_gmt-Unnamed_62
Genes (100): C1orf162 IGFBP4 FAM184B FAM107B BOK IL12B CMAS FUBP1 KLHL41 JAM2 MKI67 GPN3 FCGR2B FAM222B RAD51C RAB31 BTC HIF1A TRIM29 DKKL1 INTS5 HES6 G6PD GLYR1 GTF2I FOXF2 GGH GJB3 IDH2 GJA5 CCDC146 GUSB FAAP20 FGR FGFR3 FBXL3 GCLC FGFR1OP2 FEM1B IL3RA TRMT1 INSL6 CREBZF GNE HLA-DRA FAM163A CREB1 FKBP2 CEBPE FAR2 PTPN11 CYP4F3 CENPV F13B GMEB1 GIT2 FOXB1 GBP7 GLRX HOOK1 ETFDH HDAC3 HDLBP RNASEK GREM2 EIF3K FPR1 EXT2 EFNB2 FARSA DTL FKBP11 CTSO ENC1 CTSG ECT2 SOX18 SLC6A6 IL7R KAZN HACL1 LRRFIP2 GLUD1 FAM3C HADHB DUSP2 MAP1A ERH ERGIC3 GLUL EOMES FSTL3 FBXL15 ID2 GTPBP4 ALDH6A1 DOCK2 CHAF1B ITSN2 GLI2

Column: CAS-116-3016-s003.xlsx-GSEA_hemato_stem_gmt-Unnamed_63
Genes (99): RNF227 ENSA BYSL CMTR1 FAT2 DNAJC8 E2F8 RAB38 GNPTG GRK5 FBXO6 GPR142 CELF2 IQSEC2 ELN C1QTNF12 INSR VAV1 H2BC18 IKZF2 ITGA6 EXT1 MKLN1 FAM170B RBBP6 ENPP3 FZD3 KBTBD4 CX3CR1 CYSTM1 BPIFA2 CCNB1IP1 CHST11 JUN ALDH9A1 E2F6 FLT3LG RAF1 IFI35 MACIR KLF2 H2AJ FCGR3A GPR143 SMARCC1 IFI16 FTCD EGR1 GLA EZH2 HINT1 HIF1A GABRA3 FASN MEX3D TUBGCP4 GATM GPS2 GCSH FANCG ISG20L2 HEXIM1 ERRFI1 DR1 HASPIN GCH1 HLA-DRB1 EXOSC1 FYCO1 FTH1 FIS1 FAM151A FAM89B HOXB2 CXCL12 IGFLR1 FCER1A STAB1 GNB4 GLIPR1L2 GNAS CFAP418 FKBP4 KLRD1 FBXO46 HDAC6 FLRT3 FLOT1 FKBP5 FGD3 IQCF3 EYA2 IL4 GNGT1 DMTN FZD8 GJC3 GLMN CRHBP

Column: CAS-116-3016-s003.xlsx-GSEA_hemato_stem_gmt-Unnamed_64
Genes (101): LARP1B GCLM GCG GLI3 KIAA0825 EPB41 GALNT3 COL1A1 GPRC5C KEL FCER1G CYB5R5 IPCEF1 DRG1 EPHA5 CRIM1 ECD USE1 FAM89B CXCL1 DCAF12 FAAH EXOSC4 FGFBP1 EXTL1 FANCI ITGB1 RBM39 GNG2 IL3RA GPR108 GABARAPL1 TFPI EVI2A IRF2BP2 C1orf21 HAVCR2 HELZ FMNL2 MMP17 GSTT2 FASN DND1 GAB1 C5orf22 CYP26B1 FLT3LG HOXD8 FMNL3 ROGDI CHD5 HARS1 FOXD4L1 BRAF CIP2A IKBKE ECT2 FNDC3B HNRNPC KIF4B GABRB2 FBXW5 GRHL1 GPATCH4 GNB1 GLUD1 FCGR1A IL2RB GFM2 RECQL4 FASLG MARCHF5 ZNF835 HOXA3 CCNI HYAL1 EMP1 RALBP1 EPS8L2 GLOD4 GRIN2D HSD17B11 FOXP1 CEMIP2 FGL2 FRMD6 H3C7 GIPC2 FURIN HLA-DOA HAUS5 FOXRED1 KAT6A SOX11 ALG3 MIIP KLF4 IL4R GSDME IL6R FANCD2

Column: CAS-116-3016-s003.xlsx-GSEA_hemato_stem_gmt-Unnamed_65
Genes (99): ECE1 IRF7 GLCE FPR1 C21orf91 FOXO4 CD101 ERF FNBP1L RERE CXCR3 H1-2 SP1 GTF2I ITGAE FTSJ1 ERP29 FUNDC1 INPP5F FAM168A KLHL38 GPR173 HADHA DNASE2 MNT MOSPD3 EMP3 KMT2A GADD45G COLEC12 FA2H DEFA1 GALK1 RGS2 KLHL23 BRD2 KBTBD8 GMPS METAP2 EYA4 FCN1 GRAMD1C HACD3 HSD17B8 IL5 GOLGA1 CITED2 GPR151 GALC FEZ1 GCNT2 GSN HINFP FBXW7 HOXD9 FCGR2B GOT1 FPGT FBXO30 GIT2 IRAG2 DSTYK GLRX GADD45B CYLD EEA1 JAGN1 ALG5 GPCPD1 ITLN1 FOXJ2 USP38 TLCD4 CHML FBXO21 RFWD3 CRISPLD1 GRN HAUS2 FGR GEM FBXL3 RTN3 LHPP C5orf63 IL6R DUSP16 F2RL1 GP1BA IDH2 CYP2J2 FABP3 HECTD2 HERC1 FBXL8 IFI44 LHFPL6 FNDC3A HRAS

Column: CAS-116-3016-s003.xlsx-GSEA_hemato_stem_gmt-Unnamed_66
Genes (98): EIF2AK1 GALM METTL14 ICAM2 GNAQ BRD4 FIGNL1 FTH1 FOXM1 KMO ETFB FARSB FGF19 GDF11 RPA1 FCGR2A IL5RA EFHD2 C7orf57 FERMT2 RPS6KA2 GPR155 EZH2 ITGA9 RPL35 IL6ST LAMB2 HSD11B2 MOV10 DUSP8 CFAP57 GGH HIC2 H1-0 COPS3 FUNDC1 HACL1 CHN2 FAM8A1 F2R KANK3 ALKBH1 FUCA2 DBT LMAN2 TMED4 GIMAP7 GRN HBE1 FAM131A GBP2 GPR26 KDM2A HHAT GLUD1 GOLGA3 CYP1B1 HNRNPA2B1 FPR2 IFI27L2 FPR3 GNG2 FRMPD3 HLCS SPG21 ISOC1 GALNT11 CD300LF VPS52 LRP12 EYA1 HAUS2 DUSP1 IZUMO1R CKS1B DCLK2 HAO2 IFIH1 DENND2D HSF1 FCHO1 C2CD2 FRYL LILRB3 CTHRC1 ITGB1 HDDC2 MTHFD1 KIF1C FHL5 EIF1 GJA1 HAND1 HS3ST3B1 GPHN GPM6B SIRPA FERMT3

Column: CAS-116-3016-s003.xlsx-GSEA_hemato_stem_gmt-Unnamed_67
Genes (98): GPR146 FILIP1 DUSP2 IL6 GPR39 GPR107 KLF4 H2AC6 FXR1 HSPB6 DDX17 ITIH5 MEX3B HBB MUC1 BROX DOCK9 GAPT GREM1 EIF2D GNL3 GLS FPR1 FGL2 GK ELMO1 HIPK3 CILK1 FASLG DYNC2I1 FYB1 GIMAP7 HNRNPA0 RUNX3 CA1 DES IFT81 SLC11A1 SRSF7 IGBP1 LILRB4 LTBP1 GDPD1 DEPDC7 GPR183 CLSPN HGSNAT INSR F2RL3 MISO1 HYCC2 AMD1 MRPL50 CYTL1 CPD GNPAT KDM5B HCN1 CD36 RPL36A ELL2 IFIT1B HMGA2 HCAR2 GLOD4 FLCN RPL11 TOM1L1 GNA12 FAM241A KCNAB3 LUC7L CHD7 HIVEP2 FOXB1 FKBP10 LIG3 GPRC5C HSD17B8 L3MBTL2 ITPRIPL2 GDI2 LGALSL IAPP GBP4 H2AZ1 ICOS FREM2 ETHE1 GAB3 F2 FBN2 GARIN3 FHIP2A ITM2A ZFAND5 HERPUD1 FURIN

Column: CAS-116-3016-s003.xlsx-GSEA_hemato_stem_gmt-Unnamed_68
Genes (100): DHFR FKBP9 GPR34 CD37 ZFP91 EIF3L DOK2 HAND2 FZD1 FOXB1 LY6S GCSAML GDI1 KIZ GPS1 HDAC1 LPL LMBR1L HECTD1 IGDCC4 FBXO6 IFT80 GATD3 CABLES2 GJA1 KIF2A HNRNPUL2 FKBP7 ICE1 LITAF HOXA7 FZR1 ELL2 HBEGF IL6R IFI30 FTH1 STIL FLT4 GBP7 GPATCH3 GHITM MICAL2 FYCO1 GATA3 ISOC1 DDX39B IRS2 HMOX1 MAOA HIVEP2 KCNK5 HTR3A ITM2A MYO10 CPEB4 EMB FH FASTK FOXJ2 GRN EDEM3 FAT1 HLA-A GOLM1 IFT25 KMT2A GNG10 DHRS7 BTBD17 FCGR2B CLASP1 GNAI1 LILRA1 CHD9 GRAMD1A MRPS5 HMGCR SATB1 GPR162 KAT2A EMP1 RPS27 AMMECR1 GRHL3 FXYD5 SLC39A7 IDH1 GPAA1 GPR65 G2E3 HELZ2 GRK6 HINT3 RPL15 FABP2 FANCM COQ8A C4A CYYR1

Column: CAS-116-3016-s003.xlsx-GSEA_hemato_stem_gmt-Unnamed_69
Genes (100): IL36A GPR27 CIDEB FURIN GLB1 GPX4 IKBKE LYNX1 GPR180 MSI1 FCER2 GIMAP6 SCN3A FAT3 IL7 IMP3 GNG2 GIMAP4 KCTD1 HSD3B1 FLRT3 MINPP1 HYCC1 HDAC9 FZD4 AMPD3 LY86 GPX8 CASP1 BTF3 EMP3 C8orf58 DAPK1 IFI35 H2AJ ITGAE NAAA FDFT1 HIF1A CD4 MAP3K20 HERC6 KSR1 FLNA EMC9 CTDSPL GM2A KRAS ERCC3 GCNT2 GPRIN3 EIF4EBP2 GUCA1A DLX4 FOSL1 MAN2A1 IFITM10 DOCK3 GSAP FLT3LG FAM162B HS3ST1 TBL1X HDAC4 FCGRT MED1 IZUMO1R HNRNPM HERPUD1 HMGCS1 GAL GEMIN8 ID1 GPR12 EEIG1 G6PC1 HNRNPDL ST3GAL6 GPR65 GFOD1 KBTBD11 RPL18 GSN LDHB HSF1 GLDC EGR1 LPP IZUMO4 GJC3 GRIA2 CLUH DDX50 GAA ZMYM6 CTSB RPS27L IFNAR2 GADD45A GAPDH

Column: CAS-116-3016-s003.xlsx-GSEA_hemato_stem_gmt-Unnamed_70
Genes (99): GTF2I HERPUD2 ETS2 KCNA2 CCDC102A HELZ2 ANAPC1 TBX3 GPR84 LAPTM4A MAPKAPK3 MAB21L2 GABRA6 HSPA14 RPL26 GAS2 GRM5 FUS HSPD1 GNPTAB ING2 GLUD1 GOLGA2 GJB6 GRIK5 DDAH1 HERC4 IER3 CTSH RPS6 GRID2 IGF2R GSTA3 HAL FCGR2A STMN1 H3C14 CTPS1 EPHA4 HLA-B GAS1 CD47 CA13 IDI1 MIPEP GJA4 DHFR GLE1 EMP1 DPYSL3 FAM163A GRK1 ERRFI1 ICA1 DMXL2 MTRES1 HIVEP3 HEXIM1 IL6ST EGR3 LDLRAP1 GID4 HUS1 CMTM7 NAALADL1 KDM4A IGFBP4 MAFB GRAMD4 HPSE LONP2 FMNL3 CLDN15 SETBP1 GJA1 MAP4K3 IZUMO1R FMN2 INPPL1 JARID2 HEXA ENPP3 FGL2 GLRA2 ZNF878 GDA GNL3 JPT1 IL4R FBXW5 HOXB1 IL7R LYPD3 BTG1 FSD1 MPC2 GRSF1 GIPC2 GIMAP8

Column: CAS-116-3016-s003.xlsx-GSEA_hemato_stem_gmt-Unnamed_71
Genes (96): IL6R HTR3A HGSNAT LAT EHD1 LPP SETD5 MPO KRTCAP2 DUSP9 GANAB GLIPR1 MAPRE2 MAF FHIT ILF3 GPC5 CD48 IDH2 GLOD4 MCL1 GALNT6 HHEX EMP3 KCNH2 HK2 MYH3 HSD17B10 DEPTOR HAVCR1 HSPB7 LEF1 FOXN3 GREM2 HERC5 IL9R NCS1 EPB42 IGF1 FUT8 MCM6 HMOX1 EZH2 CALR FH RPL27 DNAAF1 ICOSLG HMOX2 ANAPC10 GEM MARCHF1 GINS2 MRE11 GATA1 GRIN2C GUCD1 GOSR2 CYP51A1 GJA1 GRTP1 IFT27 FAM170B IL16 CYBB KCNF1 HAS1 GTF2E2 GCSAM KLHDC1 S100A6 ETS1 GPR55 IL36R LAPTM4B BUB1 GMFG FGF11 GSTO1 CLEC10A TES CCDC127 DTX3L CMTR2 INIP GRIA1 GSTM3 FKBP5 FAM193A GNG11 IQGAP2 GBP6 TYROBP HSP90B1 GJB6 HMGCR

Column: CAS-116-3016-s003.xlsx-GSEA_hemato_stem_gmt-Unnamed_72
Genes (95): GMFG GP1BA ID3 SF3B1 E2F1 KCTD12 NDRG1 HIP1R ID2 IDH2 H1-10 DAAM1 IDUA GRM3 MDFIC IRF9 GDI1 INSL6 GM2A GMNN FBXO45 HOXA1 HAGH NAA30 GABARAPL2 ILRUN IL3RA MAPK7 ZAP70 FOXA2 GZMB CYTIP IL17RE HPSE LARP1 FNDC3B GON4L HNRNPLL HBP1 GSAP LAS1L GLRX HERC4 GAST GPD1 F13A1 GPN1 H1-2 HLA-C LIN37 HYKK IL6ST EIF3M GIMAP5 LCP1 HSPA8 GNG2 KLF3 IFT74 ARLN COMMD1 MRPL35 SERPINE2 DUOXA1 CAMK2A IKBIP EPDR1 GUCA1A UBE3A IL10 GCA MCOLN2 HERC6 DIPK1B F2RL3 CD68 RPL31 FPR2 GNPNAT1 GNS FBRSL1 CLEC12A ANAPC5 MDH1 DZIP3 LRCH3 ITGA3 H6PD FSTL1 IQCC MAFK ITGA1 FASTKD1 CCDC88B ME1

Column: CAS-116-3016-s003.xlsx-GSEA_hemato_stem_gmt-Unnamed_73
Genes (98): HSD17B12 LIG3 HES4 SLC75A1 LRIG1 MCTP1 GYG1 GLUD1 MSH3 GCHFR ILF3 GNA12 GLRX IL18R1 HEXA CAND2 CLEC4D DCAF10 E2F2 MN1 RPL35 HIPK1 NAALAD2 GM2A LDHB IL7R SFPQ IL17RA GATA3 DYNAP HPGD DARS2 EPB42 FPR3 GPR37 MED20 FBXO31 GNPTG COMMD7 GOLGA3 IVNS1ABP EFCAB14 C5AR1 HELZ2 IFFO2 NIBAN2 GCH1 ITGA2 URM1 HACL2 MESP1 ID1 HAPSTR1 DKC1 H1-0 FTCD ITGA9 GP1BB MRPS7 ZDHHC14 GPR141 ERFE HPS5 MED10 HMG20A IFTAP GRAMD2B LPAR1 FNBP4 GOLM1 CCL15 GRIA4 IL1RAP KDM4A POFUT3 IER5 HECA ANGPT2 LAD1 LRRC45 HYPK KCTD9 GSTA4 ITPR1 HSPA4L FOXRED2 F5 IL10RA SHMT2 IFI27L2 CD74 HES7 FASLG GUCY1A1 HSD17B10 GABARAPL1 HADH GPX8
